Paper: PMC12280847
Gene lists read by software from the paper's tables and supplementary files (Rummagene). Names were converted to human gene symbols, whatever the organism studied; row order is not kept.

Column: MNFR-69-e70125-s001.docx-0-Protein_biomarker
Genes (11): APAF1 CASP2 CASP3 CASP8 FAS FASLG MYC TNF TNFRSF10C TNFRSF1A TNFSF10

Column: MNFR-69-e70125-s001.docx-1-Apoptosis_biomarker; MNFR-69-e70125-s001.docx-2-Apoptosis_biomarkers
Genes (10): APAF1 CASP2 CASP3 CASP8 FAS FASLG MYC TNF TNFRSF10C TNFSF10
